Gene lists read by software from the paper's tables and supplementary files (Rummagene). Names were converted to human gene symbols, whatever the organism studied; row order is not kept.

Genes (11): ATXN2 EWSR1 TIA1 TAF15 MATR3 OPTN ANG G3BP1 FUS FMR1 SMN1
Column: fnmol-10-00089.nxml--Abbreviation
Caption: RBPs share important genetic and pathological links with neurological diseases (Table **1**)  RNA binding proteins implicated in neurodegenerative disordersTDP43TIA1G3BP1TTPFUSEWSTAF15hnRNPA1/A2ANGSMN1MATR3ATXN2OPTNFMRP

Paper: PMC5378767
